Source: Rummagene, which extracts columns of genes from supplementary tables. Genes are given as human symbols even where the study used another organism, and not in the table's order.

Genes (42): TGFB1 IFNG IRF5 STAT6 KIR2DL4 CD2 KIR2DL3 IL17A HLA-DQB1 IL10 CCR8 IL13 STIM1 STAT4 STAT5B CD3D CD8A TNF CTLA4 HAVCR2 HLA-DPB1 KIR2DS4 ITGAX CD68 HLA-DRA KIR3DL1 KIR2DL1 GZMB CEACAM8 VSIG4 STAT1 ITGAM PTGS2 KIR3DL2 IL21 CD86 CD79A GATA3 HLA-DPA1 LAG3 MS4A4A NRP1
Column: 12920_2023_Article_1500.nxml--Description
Caption: to antigen presentation, cell surface receptors, ligands, cell adhesion, co-stimulators and co-inhibitor molecules (Table **4**)  Correlation between AVPR2 and immune-related genes analyzed by TIMERCorHLA-DPB1HLA-DPA1HLA-DQA1HLA-DRAHLA-DQB2HLA-DRB1HLA-DRB5HLA-DQB1HLA-DQA2MICBHLA-BHLA-AMICAHLA-CSELPITGB2ICAM1VTCN1SLAMF7BTN3A1BTN3A2C10orf54CD276PDCD1LG2CD274CD28ICOSLGCD80CD40LGIL1ATNFSF4CX3CL1IL10IL12AIL2IL13IFNA1VEGFBIL1BcxcL9VEGFACCL5IFNGTNFIL4TGFB1CD70TNFSF9CXCL10IFNA2ENTPD1PRF1GZMAIDO1HMGB1ARG1ADORA2AEDNRBBTLACD27TNFRSF4TLR4TNFRSF14CD4TIGITPDCD1CTLA4TNFRSF18IL2RAIcosTNFRSF9HAVCR2LAG3KIR2DL3KIR2DL1

Genes (73): HLA-DQB1 IL2RA ICOSLG MICA IFNG HLA-A CD28 BTN3A1 PDCD1LG2 VSIR HLA-DPA1 MICB CTLA4 CX3CL1 KIR2DL1 VEGFB CXCL10 HLA-DRA BTLA ADORA2A HLA-DRB1 CD80 CCL5 CD4 CD27 TNFRSF14 TNFRSF4 HLA-DQB2 EDNRB CD274 TNFSF4 TIGIT IFNA1 SLAMF7 CD276 VTCN1 TLR4 HMGB1 HLA-C TNF PDCD1 IFNA2 IL4 KIR2DL3 CD40LG IDO1 HLA-DPB1 IL1A HAVCR2 TNFSF9 LAG3 TNFRSF9 SELP VEGFA IL10 GZMA ENTPD1 IL2 HLA-DQA1 HLA-DRB5 TNFRSF18 PRF1 ARG1 IL12A HLA-DQA2 CD70 BTN3A2 HLA-B IL1B TGFB1 IL13 ITGB2 ICAM1
Column: 12920_2023_Article_1500.nxml--Gene_Symbols

Paper: PMC10061778
